Paper: PMC4438995
Gene lists read by software from the paper's tables and supplementary files (Rummagene). Names were converted to human gene symbols, whatever the organism studied; row order is not kept.

Column: nihms688412.nxml--Mechanisms_of_action
Caption: in various stages of clinical trials in the treatment of MM are listed in **Table 1**  Monoclonal antibodies in various stages of clinical investigation for the treatment of multiple myelomaTargeting proteins expressed on myeloma cells or involving myeloma cell adhesionCD38CD138CD40CD56CD74CD200ICAM-1 (CD54)Neutralizing growth factors in bone marrow microenvironment or inhibiting growth-promoting receptorsVEGFIGF-1RBAFFTargeting mediators of bone diseaseDKK1Improving antimyeloma immune responsesKIROthers
Genes (9): CD200, CD38, CD40, CD74, DKK1, NCAM1, SDC1, TNFSF13B, VEGFA
